Gene lists read by software from the paper's tables and supplementary files (Rummagene). Names were converted to human gene symbols, whatever the organism studied; row order is not kept.

Genes (5): MLH1, MSH2, MSH6, PMS2, POLE
Column: 41591_2021_1581_MOESM3_ESM.xlsx-Sheet1-Gene

Paper: PMC8799468
